Source: Rummagene, which extracts columns of genes from supplementary tables. Genes are given as human symbols even where the study used another organism, and not in the table's order.

Genes (7): ARL8B, GPC6, MYH14, PFKP, PIGQ, PRKN, RAB40C
Column: annrheumdis-2012-201551.nxml--Unnamed_2
Caption: plot for the unadjusted analysis is shown in figure 2 with numeric results in **table 2**  Results of the genome-wide association meta-analysis (unadjusted, showing those SNPs having p<10−5)GenePARK2GPC6PFKPPIGQRAB40CMYH14ARL8B

Paper: PMC3686263
